Source: Rummagene, which extracts columns of genes from supplementary tables. Genes are given as human symbols even where the study used another organism, and not in the table's order.

Genes (72): DNMT1, EIF4G3, DCPS, CYFIP1, HNRNPA2B1, YTHDC1, EIF4E1B, TRMT10C, HNRNPC, FTO, IGFBP2, NCBP2L, DNMT3A, YTHDF3, YBX1, EIF3D, METTL3, LRPPRC, NUDT4, NUDT4B, RBM15, WTAP, FMR1, AGO2, NSUN5, NSUN3, NCBP1, ZC3H13, EIF4E, NCBP3, NUDT3, IGFBP3, SAMTOR, EIF4A1, WDR4, RBMX, RRP8, TET2, TRMT61A, METTL1, ALKBH5, EIF4E3, NUDT11, GEMIN5, YTHDC2, ALKBH3, VIRMA, NUDT16, YTHDF1, ALKBH1, RBM15B, ALYREF, TRDMT1, IFIT5, DNMT3B, SNUPN, LARP1, DCP2, TRMT6, METTL16, NUDT10, NCBP2, IGFBP1, LSM1, NSUN7, NSUN4, EIF4E2, METTL14, NOP2, TRMT61B, NSUN2, YTHDF2
Column: sj-xlsx-7-imr-10.1177_03000605251405638.xlsx-Sheet1-Table_S1_RNA_methylation_related_genes

Paper: PMC12705980
